Paper: PMC9609265
Source: Rummagene, which extracts columns of genes from supplementary tables. Genes are given as human symbols even where the study used another organism, and not in the table's order.

Column: 13073_2022_1126_MOESM1_ESM.xlsx-Supp_Table_6-Unnamed_1
Caption: associated with RFS, DFS, or OS in unadjusted or multivariable Cox proportional hazards models (p<0.**1**)  Additional file 1: Supplementary Table 1. Predictors of RFS, DFS, and OS in Cox proportional hazards models. Adjusted models are adjusted for all other covariates shown here. Supplementary Table 2. Association of richness and the Shannon diversity index with RFS, DFS, and OS in Cox proportional hazards models. Analyses were performed on the tumor tissue microbiome data and normal tissue microbiome data. Adjusted models are adjusted for age, sex, race, histology, smoking, and chemotherapy. Supplementary Table 3. Association of taxa with RFS, DFS, and OS in Cox proportional hazards models. Analyses were performed on the tumor tissue microbiome data and normal tissue microbiome data. All models are adjusted for age, sex, race, histology, smoking, and chemotherapy. We also performed 500 × 10-fold cross-validated elastic-net penalized Cox regression, and show the number of times each taxa was selected out of 500. Penalized regression and FDR-correction were performed on each taxonomic level separately. Supplementary Table 4. Association of functional pathways with RFS, DFS, and OS in Cox proportional hazards models. Analyses were performed on the tumor tissue microbiome data and normal tissue microbiome data. All models are adjusted for age, sex, race, histology, smoking, and chemotherapy. We also performed 500 × 10-fold cross-validated elastic-net penalized Cox regression, and show the number of times each function was selected out of 500. Supplementary Table 5. Information on MetaCyc pathways related to RFS, DFS, or OS. Supplementary Table 6. Association of gene expression in buffy coat with RFS, DFS, and OS in Cox proportional hazards models. All models are adjusted for age, sex, race, histology, and smoking. We also performed 500 × 10-fold cross-validated elastic-net penalized Cox regression, and show the number of times each gene was selected out of 500. Genes highlighted in yellow are those correlated (p<0.01) with at least one survival-related taxa/functional pathway in normal lung
Genes (724): IL12RB2 CCL24 TLR9 OAS3 TNFAIP3 IL1RAP IKBKB IRAK2 SBNO2 ITGB3 CCND3 RRAD TXNIP CD8A PLAU IL10 PIN1 CXCL16 IFIT2 MAGEA4 CCL7 C5 C2 IGLL1 IL4R C9 SH2B2 SSX4 ST6GAL1 IGF1R CCL20 S100A7 DMBT1 CD160 IL1R2 KLRC2 IL24 ICAM4 CTAGE1 ATG7 IL32 MAGEA1 PSEN2 IL23A DPP4 RUNX1 IL11RA PVR MAP3K7 LILRB1 CD3D C8G CXCL3 HLA-B NOD2 CCL25 CXCL10 TANK IL17RB LBP TNFSF8 SLAMF1 PRKCD IFNG CD70 BCL6 MFGE8 BST1 C1QBP MICB LTB CEACAM6 RELA CD59 LTBR CD209 MAPK11 HLA-DRA MST1R FCGR1A IL1RAPL2 TICAM2 LAMP2 GATA3 CD164 PLA2G1B CCR3 MASP1 TLR5 IL17A GZMB TICAM1 CD2 FLT3LG MS4A1 LILRB2 RPS6 MARCO BCL2L1 CASP1 DOCK9 ZAP70 S100A12 IL5RA NOS2 CXCL14 ITGAX PRG2 MAF CLU CTSW JAK2 HLA-DQA1 HRAS CFB SPACA3 SELE BLNK FUT5 TLR8 CXCL11 CD53 CD38 TTK CHIT1 ENTPD1 IL22 BID CD3E TP53 ISG15 MCAM PASD1 IL33R TNFRSF10C VEGFC MNX1 ILF3 LTF REL CD40LG FEZ1 MAPK14 PECAM1 CCL17 CCR5 CXCR5 IL22RA1 C1R CCR4 CD1D IFNA1 CXCR6 CLEC5A CEACAM1 CD1C TAL1 IL3RA TNFRSF8 MS4A2 MERTK SLC11A1 CDH5 MPPED1 IRF1 IFITM1 LILRA1 IFNL2 TNFRSF4 CD44 CCL27 IL12A NRP1 LAMP3 TLR2 PSMB8 SH2D1A SLAMF7 CDH1 CEBPB NT5E GZMA EP300 CD55 LRRN3 MUC1 TLR1 RIGI BCL10 FCGR3A RELB CD14 C8B ARG2 SPANXB1 BIRC5 LY86 CD96 LY96 TLR7 BAX ULBP2 CYFIP2 EPCAM CCRL2 MSR1 IRAK4 CXCR1 CREB1 LYN TNFRSF1A DEFB1 TNFRSF11A IRF4 CRP CTAG1B NFATC2 TBX21 ITCH ISG20 XCR1 ABCB1 CD1B IRF3 CD33 LILRB3 NOD1 CD79A SYT17 IL1R1 STAT5B TPSAB1 MEFV ANP32B PDGFC EWSR1 CD40 ITGAM SIGLEC1 IFI27 FOS ATF2 SERPINB2 MAPK3 IL7R IL6 TRAF2 IL3 IFNA17 IL1RN CSF2 MICA TIRAP RORC IL15RA CD244 C1QA IFNAR2 IFNA8 IL6R JAK1 CCL26 IL18RAP MAP4K2 FYN STAT2 CD84 IFNB1 TREM1 CXCL2 TRAF6 STAT4 F12 KLRF1 IL27 EBI3 TFEB TYK2 LRP1 ICAM1 CKLF XCL2 ADA CD47 DUSP4 STAT3 SSX1 IFI35 IGF2R GAGE1 BST2 LAIR2 TAP1 SMAD3 HLA-A TNFSF13B CD163 IRF8 IFNGR1 TNFRSF10B SELPLG C1QB CARD9 NFKB1 SH2D1B CD58 CD7 RAG1 CCL8 MAGEC2 MAP3K1 TNFSF18 NOTCH1 ROPN1 CAMP CR2 TAPBP CCL11 TNFSF13 NFATC3 MAPK8 IL11 CD28 APP TRAF3 LY9 NLRP3 FCGR2B ITGAL CCL3 FPR2 CLEC7A POU2F2 GNLY TXK HLA-C RIPK2 TNFSF4 CASP3 IL25 ITGAE VEGFA PSMD7 HLA-DPB1 KIT CREB5 COLEC12 TPTE ITGB1 CFD IFNAR1 CCL21 C3 THBD EGR2 CD74 CX3CL1 JAML PDCD1 IL18R1 IL1B TNFSF14 IL7 MAP2K4 ARG1 FOXJ1 COL3A1 TLR4 CEACAM8 C7 IL34 IL12B PSMB7 PMCH AIRE KLRK1 LCK F13A1 S100B CXCL5 TNFRSF1B ENG FCGR2A CD34 TFRC IL9 SPN CASP10 IL12RB1 CTSS MIF KIR3DL1 GZMH HLA-G CD274 TBK1 CCL14 TOLLIP IFIH1 TAB1 BATF LAG3 CD22 TNF IFIT1 CCL1 TNFRSF9 BLK MAGEA12 IRGM STAT6 THBS1 NCR1 CCL3L1 PLAUR HSD11B1 MASP2 ITGA2B C8A CMA1 MRC1 THY1 ITGA5 SYK CCL22 ZNF205 C3AR1 FN1 TCF7 INPP5D PDGFRB ITGA4 CXCL12 FUT7 MME CX3CR1 PYCARD PRM1 TFE3 TGFB1 CD9 A2M NEFL CCL28 HAVCR2 SMPD3 HAMP ITGB2 IL17B PPBP MBL2 ETS1 CD63 CCR9 MAGEC1 TNFSF12 CSF1R NCAM1 TNFRSF13B CD37 GTF3C1 CASP8 LGALS3 CD6 TNFSF11 CXCR4 CD4 ALCAM PSMB9 LCP1 IL36R BCL2 STAT1 ICOS IRF2 SPP1 CCL13 CTSH TLR3 MAPKAPK2 HLA-DMB YTHDF2 CD8B SERPING1 IL16 CLEC4C S100A8 CFP MAPK1 IL19 CD19 ATG10 CD1E JAM3 PDCD1LG2 TNFSF10 HMGB1 CXCL9 BTLA CXCL6 BTK MX1 ITGA6 NLRC5 SELL CLEC4A IL23R NUP107 ITGB4 CCR1 PTGS2 TIGIT CSF3R CD36 CDKN1A SPO11 IL2 IL2RB CD80 PBK ABL1 LTK MEF2C JAK3 CD83 CXCL1 LIF CXCR2 CCL2 KLRG1 USP9Y CARD11 CREBBP ITK FADD CD79B IL13 CD81 CD207 ANXA1 CCR2 IL21 ITGA2 IL13RA2 CD46 MAP2K1 UBC CR1 ICAM3 CCL5 IL15 SMAD2 IFNA2 IRF7 VCAM1 HLA-DPA1 PNMA1 FLT3 ICAM2 LCN2 FCER1G CCL16 BAGE TNFRSF17 CTLA4 HLA-DRB3 CCL18 SPINK5 IL5 MAGEA3 IL21R TAP2 GZMM HLA-DRB4 SLAMF6 KIR3DL2 PSEN1 GZMK PTGDR2 CD3G PTPRC FAS KLRB1 REPS1 DDX43 CD86 NFATC4 AKT3 ICOSLG IKBKE PRAME TNFRSF11B TGFB2 CCL23 TNFRSF13C PSMB10 IL17F NCF4 SYCP1 CFI SEMG1 ELK1 EOMES CCL15 DUSP6 FCER2 MAP2K2 EGR1 ATG5 CCR6 HLA-DQB1 IFNL1 ADORA2A CD1A ITGA1 CYBB CDK1 AICDA IRAK1 MYD88 CSF2RB ATM NFKB2 CCL19 HLA-E C1S IL4 PIK3CD IL26 TNFRSF18 AXL MAVS C6 RORA PPARG IL2RA IL18 AMBP PRKCE PAX5 MR1 LILRA4 CD48 CTSL F2RL1 TLR6 IFITM2 PLA2G6 ELANE FOXP3 KIR3DL3 LTA CD24 KLRD1 CXCL13 MAP3K5 LILRA5 CTSG SOCS1 IKBKG IL10RA CD27 LAMP1 MAGEB2 CD276 IFI16 NFKBIA HCK POU2AF1 NFATC1 CSF3 KLRC1 CT45A1 TNFSF15 PIK3CG CMKLR1 ECSIT RUNX3 IL6ST CD99 IL13RA1 IL1A SIGIRR CSF1 CXCR3 TNFRSF12A OSM TMEFF2 FCER1A TLR10 TARP ATG12 TNFRSF14 C4BPA CCL4 IL22RA2 CD68 CD200 HLA-DOB IDO1 POLR1G CD180 ATG16L1 CHUK CLEC6A ATF1 HLA-DMA IL17RA CCR7 SAA1 CTCFL CYLD CD247 GPI IRF5 APOE SPA17 TREM2 IFNA7 CD5 C4B PRF1 BMI1 IL2RG

Column: 13073_2022_1126_MOESM1_ESM.xlsx-Supp_Table_6-Unnamed_3
Genes (213): SELL CD247 CD46 PLAUR CD8B CD244 CD209 ABCB1 CD74 CD1E IL18R1 CD99 VCAM1 THBD CD3D CCR1 BTLA FCER2 CD38 TNFSF4 SLAMF7 TNFRSF18 CR1 FCGR1A IL12RB1 TLR2 THY1 CCR2 IL18RAP CD70 ALCAM CDH5 IL1R2 PDCD1LG2 CCR7 CR2 KLRB1 CD7 CCR3 CD59 TLR3 ITGA6 KIR3DL2 PTGDR2 CXCR4 MSR1 CD34 SELE TNFRSF17 IGF2R CD84 CD163 CD1D TNFRSF10C ITGA2B IL6ST LILRA5 CSF1R CD40LG IL17RA IL2RG IL1R1 TNFSF8 ITGA4 TLR6 FAS LAIR2 ICOSLG ICAM4 TNFSF10 TNFRSF9 CD28 SLAMF1 ITGAL CD48 BST2 CD58 CCR5 CXCR6 ICOS CD8A CD96 CD5 CLEC4C CD274 CD68 CD207 IFNGR1 ITGB4 LILRA4 LY9 TNFRSF1A SELPLG TLR1 CD79B TNFRSF12A NT5E CD4 IL7R LAMP1 CD27 ITGAX CD47 ITGA5 CD53 MME CXCR5 CD2 LRP1 CD22 TNFRSF10B BST1 CD33 KLRC2 CD9 KLRK1 IL10RA CD44 CD164 CD3E TNFSF11 NRP1 IL21R CXCR1 CD40 CD63 NCR1 MST1R CD80 ICAM1 ITGA1 CD160 TNFRSF14 CD19 SLAMF6 PDCD1 CDH1 CTLA4 CD36 POLR1G ITGAE TNFRSF13C ICAM3 TLR8 LAG3 CD200 TNFRSF1B CEACAM8 TREM1 CD6 ITGA2 TNFSF13B CD37 KLRD1 TNFRSF8 CD24 MRC1 NCAM1 MCAM LAMP2 CD1A CCR4 MUC1 ITGB3 IL2RB PECAM1 CD81 CD1C PTPRC CD79A IL5RA CD14 CCR9 ITGB1 SIGLEC1 CD55 TNFSF13 CD86 CSF2RB CSF3R ITGAM LAMP3 KIT TNFRSF13B TNFSF14 IL6R IGF1R ICAM2 DPP4 CD180 TLR4 ITGB2 TLR9 IL4R FLT3 CEACAM6 SPN ENTPD1 TNFRSF4 CD1B TLR10 TFRC CD83 KIR3DL1 CCR6 IL3RA IFITM1 CD276 PVR CD3G IL15RA TNFRSF11A CXCR3
